Paper: PMC12307942
Gene lists read by software from the paper's tables and supplementary files (Rummagene). Names were converted to human gene symbols, whatever the organism studied; row order is not kept.

Column: 41598_2025_10783_MOESM7_ESM.xlsx-Sheet1-Unnamed_1
Genes (23): EHF ELF1 ELF3 ETV1 ETV4 GABPA IKZF1 IRF2 KLF3 KLF9 MEIS2 NFKB1 NFKB2 NR2C2 PRDM1 SP1 SP4 SPI1 SPIB SPIC ZKSCAN5 ZNF263 ZNF682

Column: 41598_2025_10783_MOESM7_ESM.xlsx-Sheet1-Unnamed_2
Genes (33): CTCF CTCFL E2F6 EBF1 EGR1 EGR2 EGR3 EGR4 GLIS2 INSM1 KLF11 KLF15 KLF16 KLF17 KLF4 KLF5 KLF9 MAZ NFIB PLAG1 SP2 SP8 SP9 TCF4 TFDP1 VEZF1 ZBTB14 ZIC1 ZIC3 ZIC4 ZIC5 ZNF148 ZNF740

Column: 41598_2025_10783_MOESM7_ESM.xlsx-Sheet1-Unnamed_3
Genes (16): EGR1 EGR2 EGR3 EGR4 KLF11 KLF14 KLF15 KLF16 KLF2 KLF5 SP1 SP2 SP3 SP4 SP9 ZBTB14

Column: 41598_2025_10783_MOESM7_ESM.xlsx-Sheet1-Unnamed_4
Genes (61): ARNT2 ASCL1 BHLHE40 BHLHE41 CTCFL E2F6 EGR1 HES1 HES2 HES5 HES7 HEY1 HEY2 KLF10 KLF11 KLF14 KLF15 KLF16 KLF2 KLF3 KLF4 KLF5 MAX MAZ MLX MSC MYC MYCN MYF5 MYOG NFIB NR2C2 OSR2 PLAG1 PLAGL2 REST SP1 SP2 SP3 SP4 SP8 SP9 TCF3 TCF4 TFAP2B TFAP2C TFAP2E TFAP4 TFEB TFEC THAP1 VEZF1 ZBTB14 ZEB1 ZIC5 ZNF148 ZNF263 ZNF449 ZNF682 ZNF684 ZNF740
